Paper: PMC4467128
Gene lists read by software from the paper's tables and supplementary files (Rummagene). Names were converted to human gene symbols, whatever the organism studied; row order is not kept.

Column: oncotarget-06-4976.pdf-3-Unnamed_1
Genes (10): BID, MYC, STAT1, STAT2, STAT3, STAT4, STAT5A, STAT5B, STAT6, TP53
